Paper: PMC10772538
Gene lists read by software from the paper's tables and supplementary files (Rummagene). Names were converted to human gene symbols, whatever the organism studied; row order is not kept.

Column: bcd-23-0061_supplementary_data_1_suppsd1.xlsx-MM1S_DEG-Unnamed_5
Genes (296): TEP1 JCHAIN DDB2 TRIM38 ARHGAP26 VIPAS39 PCDHGC3 IFIT3 MYCL ELOVL6 PTMA MME RGS1 RAC2 LURAP1L KCNQ3 RPL18 ATP11A OCRL SLC43A2 TMEM144 PON2 SRC MYO5C ZFYVE26 SIPA1L2 PTPRJ CIT ALPK1 IRF4 MAP3K20 ALDH1L2 CYTH4 PARP9 MAN1A1 OAS3 KCTD2 GNG2 LHFPL2 FAM124A CCL3L3 DSCAM SDC1 TFEC CALR BTN2A1 HERC6 SCML1 ZNF620 REPIN1 ITM2C FMNL3 LSMEM1 ZNF436 GPBAR1 NOP58 ILDR1 WDFY3 RPL8 DCBLD2 SUB1 SRGAP2 SCN5A RUNX1 ANXA4 CORO1C CDK18 CGN ACTB ETS1 PPFIBP1 ASAH2 CCDC136 LUZP1 CTTNBP2 CCDC88A MAF CTTNBP2NL KIFC3 WASHC5 TENT5C TDO2 ATP2B4 ZNF697 NCF2 NHSL1 CARD6 CALHM2 MAPKBP1 CFL1 DSEL SRGN FAM135A RAI14 KLF4 ADAMTS3 NUCLEOLIN E2F7 LPCAT2 ADGRE2 HS3ST1 RIGI PXDN MYO1E DAGLB BBS7 DOCK4 CRYBG3 AVIL MOXD1 MZB1 DISC1 USP40 TRAPPC3L APOL6 RND1 ITPKB APBB2 SCN3A AASS TMEM106A NOLC1 PRKCE CXCL10 BCLAF3 TBC1D9 SVIL CD109 MGLL ZNF491 CIITA PPP6R1 ATP10B GANC RBFOX2 TGFBR3 SGPP2 DDR2 UEVLD BARX2 PGRMC2 RBMS1 CCDC125 EEF2 PGAP1 SLC38A12 PDLIM5 SLC24A1 MT-CO1 DIRAS2 KHSRP SH3RF1 RPL15 PLS1 YPEL2 TLR4 TNFSF15 FERMT2 SAV1 MT-ND6 RAPGEF5 MMP16 CALHM5 ASAH2B PTPN13 HSP90B1 TMC5 PROX1 IQGAP3 ITGA2 ZBED3 MAP2 HECTD2 RSPH3 ANTXR1 IKZF2 YWHAE MX2 STAT4 DOCK7 ARGLU1 GNG12 NABP1 ENPP1 CLDN23 IGSF11 KCNS3 MT-ND5 TMPRSS11E CAMSAP2 ACVR2A SWAP70 MTMR7 TFDP1 NFKBIZ TGFA EIF3J EMP1 C1orf21 USP53 N4BP2L1 SOCS2 CX3CR1 LAPTM5 PLEKHA5 PLK2 PYROXD2 DTX3L BLNK TDRKH PAG1 CD300A KITLG MT-CYB HBEGF NOD2 MYC CD44 WDFY2 LIFR ROR2 HSPA8 GNB4 KLHL3 SLIT2 ASXL3 CD274 MINDY1 CEACAM1 CLDN12 DKK1 CLPTM1L SH3BGRL2 PDE3B RSPH4A ERCC6L2 MB VPS13B ITGAV TMPRSS2 ZC3H12C NR2F2 MAMDC2 SPTLC3 MMD MT-ND1 P2RY6 PLA2G4C CEMIP2 ATP10D DOK4 GPD2 GSE1 APBA2 RAB17 LIMD1 NF1 CBX3 NFIX MLXIP PARP14 ARHGEF3 ARFGEF3 SLFN5 RPS4X MT-ND3 DYNC1H1 ZMYM1 VPS37A TCF3 ADGRG5 RPL4 LAIR1 BMPR2 TRIM2 ACTG1 RPN1 ARHGEF11 FRMD4B PTPN3 WNT5A TANC1 RTL9 SIK2 RAB11FIP2 CAP2 SPTB ZBED11 EEF1AKMT3 TJP2 TPBG MAP3K12 PCDH12 TIGD4 HUNK TYW5

Column: bcd-23-0061_supplementary_data_1_suppsd1.xlsx-OPM2_DEG-Unnamed_5
Genes (1053): BRSK1 PLEKHN1 ARL6IP5 BTBD7 NOL4L EIF2AK2 CASP4 SYNJ2BP CCDC85B ALDH18A1 DYNC2H1 H2BC18 TDRD7 SPP1 AUTS2 N4BP1 ASXL3 RGS6 TSPAN9 CNOT12 CEMIP2 KCTD15 ANTXR2 DOK4 MCTP2 PDXP EFCC1 MAFK ELK3 RUMY2 SFXN4 PML CRTAP ZBED6 DNAAF5 GLIS2 ERLIN1 SIPA1L2 PAQR6 DPF3 GPLD1 ZSWIM8 IL12A RUFY2 CRYBG3 FBXL20 SOX12 BCL2L2 PHACTR1 APOBEC3B KMT2C LMLN HERC1 ALPK1 GABBR1 RASSF4 POLR1B ULK1 KLHL22 PPARGC1A PLAC9 UTRN FAM167A PNPT1 GEMIN4 STING1 PLK3 SLC7A2 ITGB8 BIN1 C2orf92 NFKBIZ PLEKHM3 SCN9A DOCK8 BCL2L11 PPFIBP1 RORA CALHM5 RNF213 RALB EPX GALNT18 ZNF521 IFIT1 HNRNPU KCNS3 FRK TLR4 PLEKHG1 H3C2 PRELID2 OPHN1 CD109 UNC13C SAMD8 HMOX1 KSR1 CCT6B TMBIM1 PCDHB13 NDUFC1 SPDYE2 DBN1 MFSD2A BRI3BP BZW2 ENO3 MYO5B EFNA5 CAMKK1 POU3F3 HHATL CX3CR1 PUS1 URB2 CTSO SLC25A15 ZNF697 HIP1 GREM2 LMBR1 SLC25A35 ROR1 CLCN2 CORO1B TMEM62 WDFY3 NRG1 TRRAP MMACHC TMEM263 DUSP2 SGSM1 CITED2 SLC39A3 TOMM34 CDK18 PTPN6 WDR77 DCBLD2 CAST APOL6 ISG15 EPOP BYSL NBPF14 CIT PEAK1 NCLN ZNF296 TP53INP2 SULF1 MRM1 PWP2 FAM171B SMOC1 FBXL7 PEX5 RCBTB1 FMNL3 URB1 SEH1L HIVEP2 ABTB1 PLXNA2 TRPS1 ZNF331 TRMT1 RNF24 DIRAS1 MECR CADPS2 S1PR2 SLC16A1 MXD4 SNX9 TMEM204 PDE9A FHIP2B NES RRP15 DHRS1 CCDC144A CD180 MACF1 MYO18A ITGB1 SPRR2A ITPR3 HERC2 NOL6 LHX4 MAVS HSPH1 DCPS LPP GIMAP6 SESN2 PON1 SMOX HECA KRT81 PFKM TENM3 SOX9 UTP14A TMEM72 CKB BNIP3L ECE2 MMP13 PADI6 FGF13 TMEM47 DOP1B ABCG2 AKT3 GABARAPL1 DNAH1 CNGB1 MTHFR GPR171 P2RX4 ZC3H12C PRKAG3 MAP2 CAPN2 IQSEC1 TMEM121 DENND5B TRAF3 AHNAK SLC19A1 FGFR3 KANK2 UCK2 RRS1 RALGDS ITGA3 SYNE2 ODAD2 LCA5 NTN4 TLN2 C11orf21 TMEM154 IPO4 LETM1 LHFPL2 PTGES2 PLXNB2 RAI14 C5 KCNA3 PCNX2 ALKBH2 CCDC88A OAF TNFRSF10A RIN2 H2AC11 CYSLTR1 CPNE3 PRKCB DNASE1 RNASEL TMPRSS2 PDLIM5 KLF9 NOP2 ENTR1 PLEKHA6 FAM124A TRIOBP FZD2 PSEN2 ADGRG5 HHLA2 SAMTOR FZD4 NOLC1 FNBP1L FRMD4B HK2 AAK1 PLEC SNAI2 MAPKBP1 PGM1 SLC5A6 AP1S3 MICAL2 KRT80 ZNF275 NLE1 GPATCH2L ZAP70 TMEM53 PAQR8 WDR43 DFFB AANAT INKA1 MYC OASL ABCD2 SLC35F5 MON1A FYTTD1 SLC2A1 P4HA2 TLCD4 RAB20 ACY3 CTTNBP2NL CREBRF PIMREG IFI6 PCYOX1L HECTD4 SPDYE2B MAP10 PVRIG PLEKHA5 ZNF205 CD274 SH3BGRL2 DKC1 POLR3H JUP SERAC1 DDX10 PROX1 TMC6 SEMA3A SORT1 MILR1 SSBP4 NUB1 VANGL1 BMPR2 ANKRD36C SLC7A5 TNFRSF1A SP100 SPINK4 CILK1 ACVR1B PGAP2 FJX1 PTPRD HELZ2 ARHGEF40 LTBR ARFGEF3 DOCK4 HS3ST3B1 LGMN ELAPOR2 FDXACB1 KLLN TMEM38B PDCD4 ZNF467 ASNS LDHD MR1 KLF3 TSHZ1 ERN1 ZBED11 IFI44 H4C8 CDHR2 TMEFF1 CCDC122 OAS2 BMF CCDC24 AGT CDKN1C GBP2 ERCC6L2 EPB41L1 SNTB2 MAF MAN2C1 PATZ1 CCDC28B TCAF1 ZBED8 OPTN ZNF185 SGSH SHTN1 TNK2 H3C10 TMCC2 KRT86 SPTLC2 NCOA3 CYP19A1 SLCO4C1 CAP2 ARHGEF17 CTNNA1 GCNT3 SPRR2E BCL9L TRMT61A OTUD1 WNT9A VARS2 PDCD11 VPS13C CTU2 TANC1 NTRK1 YPEL3 AMER1 EPB41L2 ASB2 ADGRA2 CD164 CDC42EP3 SLC37A2 HPDL TMOD1 PDGFC DISC1 TGFBR3 APOBEC3C RASGEF1B CRMP1 ITPKA ATAD3B APBB2 RARG TRAF3IP3 SLC29A1 KLHL21 E2F7 HUWE1 SLC9B2 DDX60 PPIC NECTIN2 SMAD3 TBC1D2B RIGI IGSF11 PAK1IP1 ZNRD2 SERINC5 SLC17A5 PDE4A PPP1R18 TRANK1 CHST15 ATG16L2 ABCA7 E2F5 HSD11B1 OMA1 EAF2 SRGAP2 UBA7 IQCB1 UCHL5 HEY2 SPSB1 PPAN ACVR1 PLXDC2 H4C5 C1RL BCDIN3D APOL1 THNSL1 MPPED2 CALCOCO1 CELSR3 CEBPB RIOX2 HIPK2 POLR3G DEPP1 KANK1 MX1 ARHGEF11 IL17RE MAK16 NLRP7 DHRS12 SNX21 RSBN1 LYAR NTHL1 VWA5A CDKN1A SH2D4A CACNA2D1 PDE1B CCDC86 CDC42EP4 DAAM1 C1QTNF6 DDX51 SP140L HBB TFEC PDSS1 MMD SIPA1L1 PTMS ZBP1 ATP2B4 TMEM107 H6PD IFITM1 CHI3L1 GPR55 NBPF10 FZD5 SNX2 FZD8 CBX6 JAKMIP1 RXRA CTHRC1 AARSD1 SLC2A3 SPRR2D DGAT2 ZFTA ANXA4 CAV2 GSN INAFM2 RUBCN UBR4 RITA1 KIFC3 ST3GAL4 NT5DC3 STAT2 STARD5 APOBEC3G AMPH PTPN3 GTF2H2 IL16 AFAP1L2 CDA YPEL2 NMRK1 CMBL ZFP36L2 NEB SLC35F2 SHISAL1 GGT1 BTBD8 MME FGL2 RGS18 KMT2D NMI GPATCH4 FGR KMT2A LUZP1 LHFPL6 MINDY1 CXCR3 TNFRSF14 DEPTOR PTPRM NPM3 WDR12 PIK3AP1 SLC4A11 BLVRB ZNF48 SFTPA2 CEACAM1 MTHFD1L STAT1 YPEL5 HBP1 SLC25A22 RTL6 BATF2 RRN3 TYRP1 FGD6 UPF3B ANKRD13B CEP170B CAPG SLC7A8 AHCYL2 TREML2 GPD2 MYLK2 MADD PYCR3 PNO1 NAGS TRIM40 ABCC1 DDX31 NLRP11 IL17RC CYP1B1 UBE2L6 IL4R GOLGB1 TFAP4 STX4 SBK1 SMYD5 PDK1 LMNA RIOK1 IFIH1 DTX3L AIDA FAM20C S100A16 ACVR2B FRY RPF2 SLC7A7 MB PARP14 CTDSPL PTPN13 MTMR11 TMEM86A BTC GADD45A FAT4 PLEKHH1 LZTS1 VGLL2 CCSER1 GPT2 IFIT3 RTN4RL2 SNX7 WDR3 IL15RA P2RX5 ABCF2 AHNAK2 RAPGEF4 MEGF9 LAX1 CAPN6 SLC12A7 EPSTI1 PPP1R13B CPEB2 EPHX1 RHEX BLTP1 PTGES3L JUNB IFT140 AGPAT5 L2HGDH CTBS ZNF830 SLK SAPCD2 NFAT5 RGS16 CDC14B STARD9 ZCCHC24 MAMDC2 PRKAG2 USP18 TP53INP1 ALG14 ZFYVE26 IL3RA AMPD3 MRPL12 UST MYBBP1A VCL MAGI3 REXO4 PSD3 ACSS2 DSE MX2 IQGAP3 ZNFX1 ISG20 LAPTM5 ZNRF3 PGBD5 LGALS12 NKRF INO80D RRP9 HKDC1 CALCRL PPP2R5A TEP1 PAG1 SAMD11 HGH1 NEURL1 LGALS3BP MAN1C1 FASTKD1 HLA-F LIMK1 POLR1C CACNB3 BTN3A2 MTURN SVIL TCF7L2 BACH2 WASF1 PDCD2L TBCEL ZNF117 CYTIP HIVEP3 PINX1 CDKL5 NOP16 BMS1 ELF4 CPEB4 UTP6 PKN3 GYPE IL4I1 ENC1 NF1 KAT2B RORC TXLNG IFI27 C1R ETHE1 CUTC P2RY6 P2RY11 RHPN1 BDH1 IQSEC2 RCL1 TAF4B GPR15LG DHX37 BLNK CCDC198 ATP13A2 MYOF RNF157 ADGRE2 BRIX1 BCL2L15 TTLL12 IFI35 TCOF1 SLC16A13 FOXO6 OAS1 DAGLA NTPCR KLF4 UBE2QL1 SH2B3 NUCB2 CCNG2 H4C2 ANKRD10 NATD1 ZNF75D RTP4 TBC1D3K DDX21 CAMK1D SPTB PPP1R9A TMEM106A TBC1D9 DIXDC1 SEMA3G NABP1 PARVG SLC27A4 GRPEL1 FERMT2 FKBP4 FLNA PABPC1L GRB7 TGFA GPR161 NDRG1 TDO2 SATB1 UEVLD DKK1 NOP14 PPP2R3A BOP1 ARG2 CD44 GNG12 FMN1 GTPBP4 C17orf58 RRP12 ANTXR1 NHSL1 DHTKD1 PCGF2 RASA1 ITGA8 VSIR RAPGEF3 DVL1 MYO7A ZNF248 LRP5 SELENOP MANEAL RYR1 PALLD DNAJA3 PFKFB3 SLC44A2 CR2 TBC1D16 YRDC SENP3 AR GRN SEMA5A SLC25A19 SLCO2A1 ALDH5A1 CCDC136 ZFYVE19 SERPINH1 CALHM3 HSPA4L JADE2 CGN NOTCH2 METTL27 CUEDC1 PROS1 RSAD2 HDAC11 TRUB2 TNS3 POLR1G GATA4 NIFK CDC25A HNF1B SPRR2B SLCO3A1 NETO2 EDA VPS13D CLEC11A SLCO4A1 RRM2 TMEM37 KIF16B C3orf52 OTUB2 PUS7 TNFRSF21 LAMP5 CYCS YWHAG ATP10B ATXN7L1 RGS4 TRIM38 PIPOX GLI3 TEAD4 STXBP1 MGLL CEACAM21 ARMC5 GLIPR2 PRMT2 AEN SPPL2A ZNF462 ADAM23 RTKN2 HOMER2 APOBEC3F CINP LGI2 DENND3 DHX33 FHIT DPH2 EXOSC2 PBLD RNF144B DNM3 MIPEP CRIM1 STK38L DDX60L CRYBB1 SZT2 STAT4 RPIA ZNF283 TSR1 NRROS FN1 CTNNBIP1 CTSB GEMIN5 C1orf21 P2RX1 PHF11 GBP1 LACC1 GPBAR1 CASP1 ATP10D GEMIN6 ATP1A3 SH3BP5 TMEM201 BCL11A PLD6 ATAD3A ALDH1B1 KLF5 RRAS KLF16 STEAP1 PTEN SAV1 KIAA1671 DDIT4L USP2 TMEM38A DLG4 TNFAIP3 CDYL2 SLC16A10 PRTFDC1 CYFIP1 RAB5B RNF126 CASP5 TEC SEMA6C NHSL3 EPHA4 IL13RA1 GNG7 CCL2 MT2A ANKRD16 SMIM14 TMEM178B DLG5 TNFSF15 ME2 PIK3CG SECTM1 GNPDA1 GP9 PARP9 IFIT5 EDRF1 ZBTB7C LRRC74A NFATC2 DCAF6 CLUH NECTIN1 ASPNAT ZNF703 PPP1R3F NUDT8 CD38 CAVIN4 SNAPC4 CCNE1 IL10RA VWA7 TPBG TSHZ3 GLRX ZNF445 MRTO4 CLEC2D ACTL8 TMEM231 AGO4 TOX SETBP1 TRMT6 DYNC1H1 NPY1R FAM131C SMPDL3A IFITM3 RIOX1 NUDT11 RRP1B PCDH12 ATF3 RERE MARS2 LAMB3 RRP1 GBP3 MCRIP2 RAB3B HS6ST1 TP53RK SLAMF7 GRAP CNTRL NEURL1B ATP2B1 IFI16 DUS2 HDHD5 NIBAN2 CARD6 ETV4 DIPK2A SURF6 PTPRF

Column: bcd-23-0061_supplementary_data_2_suppsd2.xlsx-OPM2_shIKZF3_DEG-Unnamed_5
Genes (264): ATG16L2 PPM1H NATD1 IL10RA MMD STX17 SHISAL1 SERAC1 SECISBP2L IKZF3 HMOX1 DEPTOR MYOF CDK5R1 PON1 IL4R EPSTI1 PDE1B SLC12A6 SIPA1L2 KCNN3 OAS2 DHCR7 RNF213 BCL2L11 EPHB1 IVD H3C10 MGLL FOSB GAS6 AHR DGCR8 RGS12 EIF2AK3 FRK TMEM62 BHLHE40 RORA RASGEF1B TBCEL AHCYL1 RAB3D ERAP2 CDKN2B SERINC2 NEIL1 HDAC9 ALDH1L2 CYB561D2 ILDR2 SLC7A11 DLG3 SGSH SAMD9L DEPP1 TEPSIN HOMER2 MAN2C1 TRAF3IP3 IRS1 SEMA5A SLC49A4 CHST8 CALHM5 DTX3L IFI35 ITGB8 PDE9A DSE TMEM178B ANTXR1 TTLL7 LSS IL12A AFAP1L2 PDGFD SELL MFSD6 IQGAP3 NMI PARP14 PIK3AP1 MTMR11 WDR12 IRF9 RSRP1 USP2 GPR15LG PPM1E SPSB1 CCL3 TLCD4 KLHL22 TNS3 TEF HECW1 TEC HHATL GLCCI1 NBPF1 NBEAL1 IL17RE ASS1 FLNB TSPAN5 SPPL2A CBLB CALCOCO1 NECTIN1 TMTC1 CTSB UTRN RERG TNFRSF21 CEBPB ASNS VGLL2 TCN2 RGS20 NEDD9 STK36 NDRG1 PROB1 ITGA8 ZXDA GATA4 CFLAR GABRB2 LHFPL6 CCDC110 RASSF4 PTPN6 INHBE CTH CAPG CEMIP2 PRDM4 CD274 S100A16 SPON2 C4A CEACAM1 IFITM1 NR1H3 XYLT1 NRG1 FADS1 ABTB1 RNF187 REL SYCP3 PDK1 SATB1 KLF4 PPARGC1A IFIT5 JMJD7-PLA2G4B ELK3 ABCA7 EPB41L1 HMGN5 TMEM38A OTUD1 KLHL29 ACVR1B CCR10 CSF1 TSPAN9 ATXN7L1 CX3CR1 MBOAT1 VEGFC HVCN1 SMAD3 FRMD6 YPEL3 COL13A1 SLC37A1 CDA CCND2 CREB3L2 SQLE DDX60 OTUB2 IL17RC RYR1 MBP NFKBIZ RUFY2 OPTN NKTR ELF4 INSIG1 TLR4 GAREM1 CD38 IFI6 PLAAT4 SPRR2A PLEKHG4B PLPP3 RTP4 ACACA MAP2 NEK6 SYNPO FAM167A FASN DOCK4 SLC6A6 LDLR SNTG2 C5 C3orf52 TMEM164 KAT2B CHI3L1 SH2D3C TDRD3 CRIM1 DDIT4 ARHGEF9 ARHGAP30 PCK2 PARP9 ZNFX1 NQO1 TMEM135 EPX PHLDA1 CPED1 IGSF11 NOTCH2 ROR1 CAV2 CABLES1 KCNQ1 NLRP11 NCOA7 NDUFC1 REC8 SESN2 FAM131C SLF2 STAT4 ATP2B4 SCD CLU EPHA4 SCN9A OAS1 DDX60L DAB2 PACS1 FN1 TMCC2 TGFBR2 TRIM38 PML IFIT3 MAN1C1 GPD2 FAM43A

Column: bcd-23-0061_supplementary_data_4_suppsd4.xlsx-RPMI8226_IKZF1_minScore0_9_bg1-Unnamed_1
Genes (108): SPI1 ATF7 TFAP4 ZBTB33 ZBTB6 CREB3 ELK1 CREB3L4 ETV5 ETV3 VEZF1 MYB ZNF263 SP3 ZNF148 YY2 BACH2 IRF1 NRF1 KLF2 KLF10 GLIS2 KLF15 BACH1 HES6 FLI1 MAFK PLAGL2 ETS1 SP2 ZEB1 KLF3 ZKSCAN5 ZBTB7B IRF7 RUNX2 NFKB1 NFKB2 TFAP2C ETS2 TCFL5 KLF6 BHLHE40 KLF11 ETV1 RBPJ NFE2L1 EGR1 E2F1 E2F2 TCF4 JDP2 HEY2 GLI2 MAFG ETV4 OVOL2 SNAI3 JUNB MYC KLF16 ZNF740 JUND NFIC NFYB MLX HINFP IRF5 RELB CTCF ELK3 KLF5 TFDP1 ERF MAFF FOSL1 ZNF75D IRF4 REL E2F6 ZNF143 GLI3 ZBTB7A HEY1 ELF4 ZBTB14 MNT BHLHE41 ELK4 ZBTB7C MYCN ZNF449 KLF9 SP1 ELF2 TCF3 ELF1 NR2C2 ZBTB18 MAZ ETV6 RELA SP4 MAF HIF1A IKZF1 GABPA IRF8
